Gene lists read by software from the paper's tables and supplementary files (Rummagene). Names were converted to human gene symbols, whatever the organism studied; row order is not kept.

Genes (36): NCSTN, KCNK2, PDGFRB, MCOLN1, EPHA1, ABCG2, SLC14A1, GLRA1, APP, TRPC3, PSEN1, EGFR, ERBB2, PKD2, TRPM4, KDR, TLR3, C5AR1, GLRA3, GJB2, EPHA2, TYROBP, NTRK1, KCNK4, ASIC1, FGFR3, GRM1, HCN1, ERBB4, AQP2, ERBB3, AQP5, KLRC2, SMO, GHR, GABRB3
Column: mmc1.docx-1-CD247
Caption: Supplementary data 1

Paper: PMC8476896
